Paper: PMC12307431
Gene lists read by software from the paper's tables and supplementary files (Rummagene). Names were converted to human gene symbols, whatever the organism studied; row order is not kept.

Column: fonc-15-1622359.nxml-Table_1-Type
Genes (19): YTHDF3, WTAP, HNRNPA2B1, YTHDF2, RBM15, RBMX, IGF2BP1, METTL16, METTL14, ALKBH3, IGF2BP3, ZC3H13, HNRNPC, METTL4, YTHDC1, ALKBH5, IGF2BP2, VIRMA, YTHDC2

Column: fonc-15-1622359.nxml-Table_2-Classification
Genes (13): WTAP, HNRNPA2B1, YTHDC2, VIRMA, RBM15B, YTHDC1, METTL16, RBM15, YTHDF1, METTL14, ZC3H13, IGF2BP3, HNRNPC
